Paper: PMC6058186
Source: Rummagene, which extracts columns of genes from supplementary tables. Genes are given as human symbols even where the study used another organism, and not in the table's order.

Column: IBJ-22-294.nxml--Gene
Caption: There are several major methylation changes in SLE patients that are shown in the **Table 1**  Some important genes and their methylation changes in SLECD6CREMFOXP3IL-2CDKN1ASOCS1TREX1
Genes (7): CD6, SOCS1, FOXP3, CDKN1A, IL2, TREX1, CREM
